Paper: PMC5992104
Gene lists read by software from the paper's tables and supplementary files (Rummagene). Names were converted to human gene symbols, whatever the organism studied; row order is not kept.

Column: PMIC-18-na-s011.xlsx-05February18-Protein; PMIC-18-na-s003.txt--common_core_node
Caption: Supporting information  Click here for additional data file
Genes (48): ABL1, ANKS4B, ARFGAP1, BAG1, BAG2, BAG3, BAG5, CALM1, CBLB, CCDC43, CCL21, CD2BP2, CDC42EP3, CHGB, CIMIP4, CUEDC1, CWC15, DUX3, ECHS1, EGFR, ENKUR, ETV5, FAM107A, GAK, GPBP1L1, ITCH, LGALS8, LIMA1, MATK, MRGBP, MTHFD2, NDUFAF7, NEK1, PAK6, PDCD4, PLK1, POLR2M, RAB29, RPAP3, SCEL, SNX9, STK25, STUB1, TCF25, TUBB4B, VGLL4, ZFAND5, ZRANB2

Column: PMIC-18-na-s012.docx-1-LRRK2_interactor
Caption: Supporting information  Click here for additional data file
Genes (7): ANKS4B, BAG2, CDC42EP3, CUEDC1, LGALS8, NDUFAF7, ZRANB2

Column: PMIC-18-na-s002.txt--gene_name_interactor
Caption: Supporting information  Click here for additional data file
Genes (223): ABL1, ABLIM1, AFF4, AGFG1, AHCYL1, AHDC1, ANKRD13A, ANKRD13D, ANKS4B, APEX2, ARFGAP1, ARK2N, ARRDC1, ATF6, AURKB, BAG1, BAG2, BAG3, BAG5, BAIAP2, BLOC1S5, C11orf52, C11orf65, C1orf87, CABP4, CALM1, CALML3, CALU, CAPRIN1, CBLB, CCDC149, CCDC43, CCL21, CD2BP2, CDC42EP3, CDC42SE1, CDKL3, CEBPZ, CEP85, CETN3, CHGB, CIMIP4, CKAP2, CLK1, CLVS1, CMTM4, CNTROB, COPB2, CPLX3, CRTC2, CUEDC1, CWC15, CYREN, DDI1, DDIT4, DENND1C, DIDO1, DRC3, DTWD1, DUS1L, DUX3, DYRK2, E2F4, ECHS1, EGFR, EGLN2, ENKUR, EPHA1, EPHA8, ESRRG, ETV5, FAM107A, FAM184A, FAM90A1, FANCM, FBXL14, FBXW11, FCHSD1, FGF16, FGFR1, FGFR2, FIBP, FLT4, FOXN3, FOXP1, GAK, GAS2L3, GASK1B, GNAZ, GPBP1L1, GSDMD, GTF2F1, GTSF1, HIC2, HYCC2, IFTAP, ITCH, ITGB3BP, JHY, KCTD18, KDM4D, KIF20A, KLC2, KLHDC4, LARP4, LARP7, LATS1, LGALS8, LIMA1, LIMK1, LIMS1, LMF2, LOXL2, MAP3K4, MATK, MCM10, MRGBP, MRPL19, MRPL28, MTG1, MTHFD2, NCBP3, NDUFAF7, NECAB1, NECAP1, NEK1, NEK11, NUDT16L1, ODF2, ORMDL2, PAK6, PAPSS2, PCP4, PDCD4, PDCL, PGRMC2, PHF20L1, PHKG2, PIK3R1, PIM1, PIM2, PLK1, PMM1, POLA2, POLI, POLR2M, POU5F1, PPARG, PPP1R14A, PRKAG2, PRR16, PSME3IP1, PWP1, RAB29, RAD51AP1, RAPGEF3, RAPGEF4, RASGRP2, RASL11B, RCHY1, RCN2, RET, RFC5, RHBDD1, RIT1, ROR1, RPAP3, RPL41, RPS6KB2, RTKN, SARNP, SCEL, SCRN3, SCYL1, SELENOS, SERF1A, SGK2, SH2D2A, SKA3, SLAIN2, SLC4A1AP, SMTNL2, SNAI1, SNRPA, SNURF, SNX21, SNX9, SPATS2, SPRR2G, SRSF10, STARD3, STK25, STN1, STUB1, SUPT4H1, TADA3, TAS2R60, TBC1D22B, TCEA2, TCF25, TCP10L, TEC, TGIF2LX, TIRAP, TOX2, TPD52L1, TRAPPC2, TRIM22, TTC27, TTLL1, TUBB4B, UBL7, UBXN10, UQCRB, USP39, VGLL4, VN1R1, WWTR1, ZAP70, ZFAND5, ZMAT4, ZMYM5, ZRANB2

Column: PMIC-18-na-s002.txt--synonym_1
Caption: Supporting information  Click here for additional data file
Genes (125): ABLIM1, AFF4, AGFG1, AHCYL1, ANKRD13A, APEX2, ARFGAP1, AURKB, BLOC1S5, CAPRIN1, CBLB, CCL21, CDC42EP3, CDC42SE1, CDKL3, CEBPZ, CEP85, CETN3, CHGB, CIMIP4, CKAP2, CLK1, CLVS1, CMTM4, CNTROB, CPLX3, CRTC2, CYREN, DDIT4, DENND1C, DIDO1, EGFR, EGLN2, ENKUR, EPHA1, EPHA8, ESRRG, ETV5, FAM107A, FAM184A, FANCM, FBXW11, FGFR1, FGFR2, FLT4, FOXN3, FOXP1, GASK1B, GPBP1L1, GSDMD, GTF2F1, GTSF1, HIC2, ITGB3BP, KIF20A, LARP4, LARP7, LATS1, LIMA1, LIMK1, LIMS1, LMF2, MAL, MATK, MCM10, MRGBP, MRPL28, MTG1, MTHFD2, NDUFAF7, NECAB1, NUDT16L1, ORMDL2, PAK5, PAPSS2, PDCD4, PGRMC2, PHF20L1, PIK3R1, PLK1, POLI, PPARG, PPP1R14A, PSME3IP1, RAB29, RAD51AP1, RAPGEF4, RCHY1, RCN2, RET, RIT1, ROR1, RPS6KB2, SCAP, SELENOS, SERF1A, SKA3, SLAIN2, SLC4A1AP, SNAI1, SNX21, SNX9, SPATS2, SRSF10, STK25, STN1, STUB1, SUPT4H1, TADA3, TBC1D22B, TCP10L, TEC, TGIF2LX, TOX2, TRAPPC2, TRIM22, TTLL1, TUBB4B, UBXN10, UQCRB, USP39, VN1R1, ZFAND5, ZMYM5, ZRANB2

Column: PMIC-18-na-s002.txt--synonym_2
Caption: Supporting information  Click here for additional data file
Genes (64): ABL1, AFF4, AGFG1, AHCYL1, APEX2, CAPRIN1, CBLB, CDC42EP3, CIMIP4, CKAP2, CLVS1, CNTROB, DIDO1, EGFR, EPHA1, EPHA8, FAM107A, FBXW11, FGFR1, FGFR2, FOXN3, GASK1B, GSDMD, ITGB3BP, KDM4D, KIF20A, KRIT1, LIMA1, LIMS1, LMF2, MAP3K4, MATK, MRPL15, NDUFAF7, ORMDL2, PGRMC2, PPP1R14A, PSME3IP1, RAPGEF4, RCHY1, RET, RIT1, SARNP, SCYL1, SELENOS, SERF1A, SH2D2A, SKA3, SNX21, SNX9, SPATS2, SRSF10, STARD3, STK25, SUPT4H1, TADA3, TCF25, TOX2, TRIM22, USP39, VN1R1, ZFAND5, ZMYM5, ZRANB2

Column: PMIC-18-na-s002.txt--synonym_3
Caption: Supporting information  Click here for additional data file
Genes (24): ABLIM1, AHCYL1, APEX2, CAPRIN1, CWC15, EGFR, EPHA1, FBXW11, FGFR1, GASK1B, GSDMD, HIC2, MAP3K4, POU5F1, PSME3IP1, RAPGEF3, RCHY1, SCYL1, SELENOS, SERF1A, SH2D2A, SRSF10, TCF25, ZMYM5

Column: PMIC-18-na-s002.txt--synonym_4
Caption: Supporting information  Click here for additional data file
Genes (11): AURKB, CALM2, CAPRIN1, ESRRG, FLG, MAP3K4, PSME3IP1, RCHY1, SCYL1, SERF1B, SRSF10

Column: PMIC-18-na.nxml--Kinase_interactor
Genes (9): AURKB, CLK1, GAK, LIMK1, MAP3K4, NEK1, NEK11, ROR1, STK25
